Paper: PMC8184093
Gene lists read by software from the paper's tables and supplementary files (Rummagene). Names were converted to human gene symbols, whatever the organism studied; row order is not kept.

Column: Table2.XLSX-Figure_8-Unnamed_0
Caption: Click here for additional data file
Genes (64): ACE, ACE2, AGT, ANGPT1, ANGPT2, ANGPT4, ANGPTL3, APOBEC3B, BSG, CCL18, CCL2, CCL3, CCL5, CCR1, CD4, CD47, CD8A, CDC42BPA, CEACAM7, CRP, CTSB, CTSG, CTSL, CXCL10, CXCL8, DPP4, EGFR, F2, FURIN, GPT, HFM1, ICAM1, IFITM3, IFNA1, IFNG, IL10, IL17A, IL1A, IL1B, IL2, IL4, IL6, INS, ITPR3, MX1, MYO1G, NFKB1, NLRP3, OAS1, OAS2, PPIG, PROM1, RNPS1, SLC17A5, SRSF1, STAT3, SUGP1, TAC1, TAT, TLR7, TMPRSS2, TNF, TOMM70, TREM2

Column: Table2.XLSX-Figure_9-Unnamed_0; Table2.XLSX-legend_backup-Unnamed_0
Caption: Click here for additional data file
Genes (882): AAK1, AANAT, ABCB1, ABL1, ABO, ACAT1, ACE, ACE2, ACSL1, ACTA1, ACVRL1, ADA2, ADAM10, ADAM17, ADAMTS13, ADAMTS17, ADAR, ADD1, ADIPOQ, ADM, ADRB2, AGER, AGT, AGTR1, AGTR2, AHR, AHSG, AICDA, AIRE, AK2, AKT1, ALB, AMH, ANG, ANGPT1, ANGPT2, ANGPT4, ANGPTL3, ANPEP, ANXA5, AP2M1, APC, APCS, APEX2, APOA1, APOB, APOBEC3A, APOBEC3B, APOC1, APOE, APOL1, APP, AR, ARCN1, ARG1, ARL2BP, ARPC1B, ARRB1, ASPM, ASZ1, ATF3, ATF4, ATG5, ATOH7, ATP6AP2, ATXN2L, AXL, AZU1, BAAT, BACE2, BACH2, BANK1, BATF, BCAR1, BCHE, BCL2, BCL2A1, BCL2L1, BCL6, BCR, BDNF, BECN1, BIRC3, BLNK, BMAL1, BMPR2, BRCA1, BRCA2, BSG, BTK, BTLA, C1QA, C1QB, C3, C5, C5AR1, CA11, CALCA, CALR, CAMP, CAP1, CARF, CASP1, CASP3, CASP8, CAT, CAV1, CCL17, CCL18, CCL2, CCL20, CCL28, CCL3, CCL4, CCL5, CCL7, CCL8, CCN2, CCR1, CCR2, CCR5, CCR7, CCR9, CD14, CD160, CD177, CD19, CD226, CD274, CD33, CD34, CD38, CD3E, CD4, CD40, CD40LG, CD46, CD47, CD63, CD68, CD69, CD74, CD79A, CD80, CD8A, CD9, CDC42, CDC42BPA, CDCP1, CDH5, CDK4, CDK6, CDKN3, CEACAM3, CEACAM7, CEBPA, CEP250, CFC1, CFTR, CGAS, CH25H, CHN2, CHRNA4, CHRNA7, CHRNA9, CHUK, CIITA, CISH, CKAP4, CLEC10A, CLU, CMPK1, CNTN5, COG6, COL1A1, COLEC10, COLEC11, COTL1, CP, CPAP, CPQ, CREBBP, CRP, CRYGD, CS, CSF1, CSF2, CSF3, CST3, CTBP1, CTSB, CTSG, CTSL, CX3CL1, CXCL1, CXCL10, CXCL11, CXCL2, CXCL3, CXCL5, CXCL8, CXCL9, CXCR1, CXCR2, CXCR3, CXCR4, CXCR6, CYP2C19, CYP2C9, CYP2D6, CYP3A4, CYP3A5, CYP4F3, DAPK3, DDC, DEFA5, DEGS1, DHODH, DHX16, DHX58, DKK3, DMD, DNAH7, DPP4, DPP9, DPYD, DR1, DUSP2, ECSIT, EDN1, EEF1A1, EGFR, EGR1, EIF2S2, EIF4A2, ELANE, ELAVL2, ENAH, ENDOU, ENG, ENOX2, ENPEP, ENPP1, EOMES, EPO, EPSTI1, ERAP1, ERAP2, ERBB2, ERG, ESR1, EZH2, F10, F12, F2, F3, F7, FABP4, FADS1, FAM3B, FANCB, FASLG, FASTK, FBN1, FCGR1A, FCGR2B, FCGR3A, FCN1, FCN2, FCN3, FGB, FGF1, FGF2, FGF21, FGL2, FLT3, FN1, FNDC5, FOS, FOXC1, FOXJ1, FOXL1, FOXO1, FOXP3, FPR1, FURIN, FUS, FUZ, FYCO1, G3BP1, G6PD, GABARAP, GABBR2, GAPDH, GAS6, GATA2, GATA3, GATA6, GBA1, GC, GCG, GCLC, GDF15, GFAP, GGH, GK, GLUL, GNAI1, GNAL, GNLY, GNRH1, GP5, GP6, GPHA2, GPR84, GPT, GRAP2, GRIN2B, GSN, GSS, GSTT1, GTF2F2, GUK1, GZMA, GZMB, GZMK, H3-3B, H6PD, HAMP, HAT1, HAVCR2, HBB, HBE1, HDAC2, HDGFL2, HDGFL3, HFM1, HGF, HHEX, HIF1A, HLA-A, HLA-B, HLA-C, HLA-DPB1, HLA-DQB1, HLA-DRB1, HLA-E, HMGB1, HMOX1, HNF1B, HNRNPA2B1, HOXB5, HPN, HPS5, HSP90AA1, HSPA5, HTN3, HYAL1, ICAM1, IDO1, IFI16, IFI27, IFI30, IFI44, IFI44L, IFI6, IFIH1, IFIT1, IFIT2, IFIT3, IFITM1, IFITM2, IFITM3, IFNA1, IFNA2, IFNAR1, IFNAR2, IFNB1, IFNE, IFNG, IFNL1, IFNL3, IFNLR1, IFT38, IGF2R, IGFBP1, IGSF21, IKBKB, IKBKG, IL10, IL13, IL15, IL17A, IL17C, IL18, IL19, IL1A, IL1B, IL1R1, IL1RN, IL2, IL20, IL22, IL23A, IL2RA, IL2RB, IL33, IL36A, IL37, IL38, IL3RA, IL4, IL4I1, IL5, IL6, IL6R, IL7, IL7R, INPP5D, INS, INSRR, IRAK2, IRAK3, IRAK4, IRF3, IRF4, IRF5, IRF7, IRF8, IRF9, ISG15, ISYNA1, ITGA2B, ITGA4, ITGA5, ITGA6, ITGA8, ITGA9, ITGAE, ITGAM, ITGAV, ITGAX, ITGB3, ITGB7, ITIH4, ITPA, ITPR3, IVNS1ABP, JAK1, JAK2, JAK3, JPT1, JUN, JUNB, KCNIP3, KCNJ2, KCTD1, KDM1A, KDM5B, KDR, KHNYN, KIR2DL4, KIR2DS4, KIR3DL2, KIT, KLF10, KLF6, KLK4, KLRC1, KLRC2, KLRD1, KNG1, KPNA2, KRAS, KRT18, KRT20, KRT6B, LAG3, LAP3, LCN2, LGALS3, LGALS7, LGALS8, LGALS9, LIFR, LILRB1, LNPEP, LOC100507703, LOC102723407, LPA, LZTFL1, MACC1, MAF, MAFB, MAP1LC3A, MAP2K7, MAP3K8, MAPK1, MAPK14, MAPK3, MAPK8, MAPT, MARCHF8, MARK1, MARK3, MAS1, MAS1L, MASP1, MASP2, MAVS, MB, MBL2, MBP, MCAM, MEFV, MERTK, MET, MFGE8, MGA, MGAT1, MME, MMP12, MMP14, MMP9, MOGS, MPO, MRC1, MRGPRD, MT-CO2, MT2A, MTOR, MUC5AC, MX1, MX2, MYC, MYD88, MYO1G, NAMPT, NAPSA, NBN, NCAM1, NDST1, NDUFA10, NDUFAF5, NDUFB9, NELFCD, NEU1, NF1, NFASC, NFE2L2, NFKB1, NFKB2, NFKBIA, NGLY1, NIBAN2, NKG7, NKX6-1, NLGN1, NLRC5, NLRP12, NLRP3, NODAL, NOS2, NOS3, NPC1, NPM1, NPPB, NPR2, NR1I3, NR3C1, NR4A1, NRCAM, NRP1, NRP2, NT5E, NTNG1, NUDT15, NUP98, NXF1, NXT1, OAS1, OAS2, OAS3, OASL, OPN1MW, OPRM1, OR6N1, OSM, OXCT1, OXT, P2RY14, PADI1, PADI2, PADI3, PADI4, PADI6, PALB2, PALS1, PARP1, PARP14, PARP9, PAX5, PCLAF, PCNA, PCSK9, PDAP1, PDCD1, PDE4DIP, PDXK, PDZK1, PER2, PFKFB3, PGK1, PGR, PHB1, PIAS2, PIP, PLA2G1B, PLAT, PLG, PLSCR1, PLXNA2, PMAIP1, POLD4, PON1, PON2, POR, POU2F2, PPARG, PPIA, PPIB, PPIG, PPP1CA, PPP1R10, PPP1R15A, PREP, PRKAA2, PRKAB1, PRKCA, PRKCB, PRL, PROM1, PROS1, PRSS1, PRTN3, PSEN2, PSMD1, PSME3, PTBP1, PTGS2, PTPA, PTPRC, PTX3, PUDP, PUM3, PVR, RAB18, RAB1A, RAB7A, RAC1, RAC2, RAD51C, RAD51D, RAE1, RAPGEF5, RBMS3, RCAN1, RCAN2, RCHY1, RELA, RELB, REN, RENBP, RHOA, RIGI, RIT1, RNASE2, RNPS1, ROBO3, RORC, RP2, RPA2, RPGR, RPL17, RPP30, RPS14, RPS15, RPS2, RPS3, RPS4Y1, RPS6KB1, RRAD, RSAD2, S100A12, S100A4, S100A8, S100A9, SAA1, SAA2, SAMM50, SAT1, SCARB1, SCNN1A, SELE, SELP, SEPTIN7, SERPINA1, SERPINB1, SERPINC1, SERPINE1, SESN1, SFTPB, SFTPC, SGTA, SH2D3A, SHANK2, SI, SIGLEC10, SIGLEC14, SIGLEC5, SIGLEC8, SIRT1, SIX1, SKI, SLAMF1, SLC17A5, SLC19A1, SLC19A2, SLC1A5, SLC2A3, SLC30A8, SLC35G1, SLC44A1, SLC44A2, SLC4A1, SLC4A2, SLC5A1, SLC6A19, SLC6A20, SLC7A11, SLC9A7, SLCO1B1, SMAD4, SMARCB1, SMC2, SNAP29, SNAP91, SNCA, SNX27, SOCS1, SOCS3, SOD2, SOD3, SOS1, SOX3, SOX9, SPECC1, SPEG, SPP1, SREBF2, SRSF1, SRY, STAC3, STAT1, STAT2, STAT3, STAT5A, STIM1, STING1, STRAP, STX17, STXBP5, SUGP1, SYNM, TAAR1, TAC1, TARDBP, TAS2R10, TAT, TBK1, TBX21, TCF12, TDG, TEC, TF, TFAP2A, TFRC, TGFA, TGFB1, TGFB2, TGFBI, TGM2, THBS1, TIGIT, TIMP3, TJP1, TLR2, TLR3, TLR4, TLR5, TLR7, TLR8, TLR9, TMED2, TMEM106B, TMEM41B, TMEM64, TMEM72, TMEM97, TMPRSS11A, TMPRSS11D, TMPRSS13, TMPRSS2, TMPRSS4, TMPRSS9, TNF, TNFAIP3, TNFRSF1A, TNFRSF25, TNFSF14, TNIP1, TNNI3, TNNT2, TOMM7, TOMM70, TOP3B, TP53, TPCN2, TPI1, TPMT, TRAF3, TREM2, TRIB3, TRIM21, TRIM22, TRIM25, TRIM34, TRIM37, TRIM5, TRIM56, TRNT1, TRPV1, TRPV4, TSC22D3, TTF1, TTLL5, TWIST1, TYK2, TYMP, TYRO3, UBE2L6, UCN3, UGT1A1, UNC93B1, UPP1, USP13, USP18, VAMP8, VCAM1, VCAN, VDR, VEGFA, VIP, VIPR1, VKORC1, VMP1, VPS39, VTN, VWF, WAPL, WAS, WASHC1, WSB1, XCR1, XPO1, YWHAE, YWHAQ, YWHAZ, YY1, ZC3HAV1, ZFPM1, ZIC3

Column: Table1.XLSX-Top_10_Gene-Unnamed_0
Caption: Click here for additional data file
Genes (10): ACE, ACE2, CD4, CD8A, CRP, FURIN, IFNG, IL6, TMPRSS2, TNF
